Paper: PMC12796258
Source: Rummagene, which extracts columns of genes from supplementary tables. Genes are given as human symbols even where the study used another organism, and not in the table's order.

Column: 41467_2025_67109_MOESM3_ESM.xlsx-Supplementary_Data_2-annotation_uniprot_gn_symbol
Genes (2282): AAAS, AAGAB, AAK1, AAMDC, AATF, ABCC5, ABCF1, ABHD17C, ABI1, ABI2, ABL1, ABL2, ABLIM1, ABLIM3, ACACA, ACAP2, ACBD3, ACIN1, ACLY, ACSL3, ACSL4, ACSS2, ACTB, ACTL6A, ACTR8, ADAM17, ADAM9, ADAR, ADCY6, ADCY8, ADD1, ADD2, ADD3, ADGRE5, ADGRG1, ADNP, AEBP2, AFAP1L2, AFDN, AFF4, AGAP1, AGAP3, AGFG1, AGGF1, AGO2, AGPS, AHCTF1, AHNAK, AHNAK2, AHSG, AIFM1, AJUBA, AKAP1, AKAP10, AKAP11, AKAP12, AKAP13, AKAP8, AKIRIN1, AKT1S1, ALG3, ALKBH5, ALS2, AMBRA1, AMFR, AMIGO2, AMMECR1, AMOTL1, AMPD2, ANAPC4, ANK2, ANK3, ANKHD1, ANKIB1, ANKLE2, ANKRD11, ANKRD12, ANKRD17, ANKRD26, ANKS1A, ANKS4B, ANKZF1, ANLN, ANO8, ANXA2, AP1M1, AP3B1, AP3B2, AP3D1, APBB2, APC, API5, APIP, APLF, APPL1, ARAF, ARAP3, ARCN1, AREL1, ARFGAP2, ARFGEF1, ARFGEF2, ARFGEF3, ARFIP1, ARGLU1, ARHGAP1, ARHGAP10, ARHGAP11A, ARHGAP12, ARHGAP17, ARHGAP18, ARHGAP21, ARHGAP26, ARHGAP29, ARHGAP32, ARHGAP35, ARHGAP4, ARHGAP5, ARHGAP6, ARHGDIA, ARHGEF10, ARHGEF11, ARHGEF12, ARHGEF16, ARHGEF18, ARHGEF2, ARHGEF28, ARHGEF35, ARHGEF38, ARHGEF40, ARHGEF5, ARHGEF7, ARID1A, ARID2, ARID3A, ARID4A, ARID4B, ARK2N, ARL3, ARL6IP4, ARMCX3, ARPC1B, ARPP19, ARRB1, ARVCF, AS3MT, ASAP1, ASAP2, ASF1A, ASPH, ASPM, ASS1, ASXL1, ASXL2, ATAD1, ATAD2, ATAD2B, ATE1, ATF2, ATF7, ATF7IP, ATG13, ATG16L1, ATG2A, ATG2B, ATG9A, ATL1, ATL2, ATN1, ATP13A1, ATP13A3, ATP1A1, ATP2B1, ATP8A1, ATRX, ATXN2, ATXN2L, ATXN7L2, AVL9, BACC1, BAD, BAG3, BAG6, BAIAP2, BAIAP2L1, BAIAP2L2, BAP1, BASP1, BAZ1A, BAZ1B, BAZ2A, BAZ2B, BBX, BCAR1, BCAS1, BCKDHA, BCKDK, BCL11A, BCL2L13, BCL7A, BCL7B, BCL7C, BCL9, BCL9L, BCLAF1, BCLAF3, BCOR, BCORL1, BCR, BET1, BICD1, BICD2, BICDL2, BIN1, BIRC6, BLOC1S3, BLTP3B, BMP2K, BMPR2, BNIP2, BOD1L1, BORCS6, BPTF, BRAF, BRAP, BRD2, BRD3, BRD4, BRD7, BRD8, BRD9, BRF1, BRMS1L, BRSK2, BRWD1, BTF3, BUB1, BUB1B, BUD13, C11orf58, C17orf75, C1orf116, C1orf198, C1orf21, C1orf226, C1orf35, C2CD2L, C2CD3, C2CD4A, C2CD5, C9orf40, C9orf78, CAAP1, CABIN1, CABLES1, CAD, CADPS, CADPS2, CALCOCO2, CALD1, CALU, CAMK2D, CAMK2G, CAMKK2, CAMLG, CAMSAP1, CAMSAP3, CAND1, CANX, CAPZA1, CAPZA2, CARHSP1, CARMIL1, CARMIL2, CARS1, CASC3, CASKIN2, CASP2, CASP3, CAST, CBFA2T2, CBL, CBLB, CBX1, CBX6, CBX8, CC2D1A, CCAR1, CCAR2, CCDC137, CCDC6, CCDC86, CCDC88A, CCDC88C, CCDC9, CCDC92, CCDC97, CCM2, CCNE1, CCNL1, CCNY, CCZ1B, CD2AP, CD2BP2, CD44, CD99, CDC20, CDC25B, CDC25C, CDC26, CDC37, CDC42BPA, CDC42BPB, CDC42BPG, CDC42EP1, CDC5L, CDCA2, CDCA7L, CDH1, CDK1, CDK10, CDK11B, CDK12, CDK13, CDK16, CDK17, CDK18, CDK2, CDK5RAP2, CDK7, CDS1, CDS2, CDV3, CDYL, CEACAM1, CEBPZ, CENPA, CENPB, CENPC, CENPF, CEP131, CEP135, CEP152, CEP170, CEP250, CEP43, CEP57, CEP76, CERT1, CETN2, CFDP1, CGN, CGNL1, CHAF1A, CHAMP1, CHD1, CHD2, CHD4, CHD7, CHD8, CHD9, CHEK1, CHERP, CHFR, CHGA, CHGB, CHLSN, CHMP2B, CHORDC1, CHP1, CIC, CLASP1, CLASP2, CLASRP, CLCC1, CLCN7, CLDN12, CLDN18, CLGN, CLINT1, CLIP1, CLIP2, CLK1, CLK2, CLK3, CLK4, CLMN, CLN3, CLN6, CLNS1A, CLOCK, CLSPN, CLTC, CLVS1, CMIP, CMTM4, CNKSR2, CNNM3, CNNM4, CNOT12, CNOT3, CNOT4, CNTROB, COASY, COBLL1, COG1, COG7, COIL, COL17A1, COL19A1, COMT, COPA, COPB2, COQ9, CPAP, CPD, CPEB3, CPSF4, CPSF6, CPSF7, CRACR2A, CRAMP1, CREBZF, CRKL, CRTC1, CRTC2, CRYBG3, CRYGA, CSNK1D, CSNK1E, CSNK2B, CTBP2, CTDP1, CTIF, CTNNA1, CTNNB1, CTNNBL1, CTNND1, CTNND2, CTPS1, CTPS2, CTR9, CTTN, CTTNBP2NL, CUL4A, CUL4B, CUX1, CWC15, CWC25, CWF19L2, CXADR, CXXC1, CXXC5, CXorf38, CYBA, CYLD, DAB2IP, DAGLA, DAP, DAPK2, DAXX, DBF4, DBN1, DBNL, DBR1, DCAF1, DCAF10, DCAF15, DCAF5, DCAF8, DCBLD2, DCDC2, DCK, DCLRE1C, DCP1A, DCTN2, DCUN1D5, DDA1, DDB2, DDHD1, DDI2, DDX1, DDX10, DDX21, DDX24, DDX39A, DDX3X, DDX51, DDX54, DDX55, DEAF1, DEK, DENND1A, DENND4A, DENND4C, DENND5B, DENND6A, DENR, DEPTOR, DFFA, DGAT1, DGCR8, DHCR7, DHX16, DHX29, DHX9, DICER1, DIDO1, DIP2A, DIP2B, DISP2, DKC1, DLG1, DLG5, DLGAP4, DLGAP5, DLL3, DMD, DMTN, DMXL1, DMXL2, DNAAF2, DNAJB6, DNAJC1, DNAJC19, DNAJC2, DNAJC21, DNAJC5, DNAJC9, DNM1, DNM1L, DNM2, DNMBP, DNMT1, DNPH1, DNTTIP2, DOCK1, DOCK11, DOCK4, DOCK5, DOCK6, DOCK7, DOCK8, DOP1B, DOT1L, DPF2, DPYSL2, DPYSL3, DSG2, DSN1, DSP, DST, DTD1, DTNA, DTNB, DUS3L, DUSP6, DYNC1H1, DYNC1I2, DYNC1LI1, DYNC1LI2, DYRK1B, DYRK2, E2F1, E2F8, EBAG9, ECT2, EDC3, EDC4, EEF1B2, EEF1D, EEF1G, EEF2, EEF2K, EEPD1, EFHD2, EFR3A, EGFR, EGLN1, EHBP1, EHBP1L1, EHD2, EHMT2, EI24, EIF2A, EIF2AK4, EIF2B5, EIF2S2, EIF3A, EIF3B, EIF3C, EIF3F, EIF3H, EIF3J, EIF4A3, EIF4B, EIF4EBP1, EIF4EBP2, EIF4ENIF1, EIF4G1, EIF4G2, EIF4G3, EIF5B, ELAC2, ELAVL1, ELF1, ELF4, ELL, EMC4, EMD, EML3, EML4, EMSY, ENO2, ENTR1, EP300, EPB41, EPB41L1, EPB41L2, EPB41L3, EPHA2, EPN1, EPN2, EPN3, EPPK1, EPRS1, EPS15, EPS15L1, EPS8, EPS8L2, EPS8L3, ERBB3, ERBIN, ERC1, ERCC6L, ERF, ERICH1, ERRFI1, ESCO1, ESCO2, ESF1, ESRRA, ESS2, ESYT1, ESYT2, ETV3, ETV6, EVI5L, EXD2, EXO1, EXOC4, EXOSC9, EZH2, F11R, F2RL1, FAF1, FAM114A1, FAM114A2, FAM120A, FAM13A, FAM169A, FAM174C, FAM193A, FAM53B, FAM53C, FAM8A1, FAM91A1, FANCD2, FANCI, FARP1, FASN, FBRSL1, FBXO28, FBXO42, FCHO2, FERMT1, FGD1, FGD4, FGD6, FHIP1B, FIP1L1, FKBP15, FKBP3, FKBP5, FKBP8, FLCN, FLNA, FLNB, FLNC, FLRT3, FLYWCH2, FMNL2, FNBP1, FNBP1L, FNBP4, FNDC3B, FNIP1, FNIP2, FOSL1, FOSL2, FOXA1, FOXA2, FOXK1, FOXK2, FOXO1, FOXP4, FRMD4A, FRMD6, FRY, FRYL, FTSJ1, FUBP1, FUBP3, FUNDC2, FXR1, FXR2, G3BP1, G3BP2, GAB1, GAB2, GAK, GAPDH, GAPVD1, GAREM1, GARRE1, GATAD2A, GATAD2B, GBF1, GCFC2, GDI2, GFPT1, GGA3, GID8, GIGYF1, GIGYF2, GIPC1, GIT1, GLYR1, GMIP, GMPS, GNL1, GOLGA4, GOLGA5, GON4L, GPALPP1, GPAT3, GPATCH2, GPATCH8, GPBP1, GPCPD1, GPHN, GPI, GPKOW, GPN1, GPRC5C, GPS1, GPSM3, GRAMD1A, GRAMD1B, GRAMD2B, GRAMD4, GRB7, GRIP1, GRK2, GSE1, GSK3A, GSK3B, GSS, GTF2F1, GTF2I, GTF3C1, GTF3C2, GTF3C3, GTF3C4, GTPBP1, GULP1, GYS1, H1-10, H1-2, H1-3, H1-4, H1-5, H2BC18, H2BC21, H3-3B, H4C11, HABP4, HACD3, HARS2, HAUS6, HBP1, HCFC1, HCLS1, HDAC1, HDAC2, HDAC3, HDAC4, HDAC7, HDGF, HDGFL2, HERC1, HERC2, HES1, HEXIM2, HID1, HIP1R, HIRIP3, HJURP, HLCS, HMG20A, HMGA1, HMGCS1, HMGN1, HNF1A, HNF4A, HNRNPA1, HNRNPA2B1, HNRNPA3, HNRNPD, HNRNPF, HNRNPH1, HNRNPK, HNRNPLL, HNRNPM, HNRNPR, HNRNPU, HNRNPUL1, HNRNPUL2, HOMEZ, HOOK2, HPS5, HRNR, HS1BP3, HSF1, HSP90AA1, HSP90AB1, HSPB1, HSPH1, HTATSF1, HTT, HUWE1, IARS1, IBTK, ICE1, IFIH1, IFRD1, IFT43, IGF2BP1, IGF2BP2, IGF2R, IKBKB, IKZF5, ILF3, ILKAP, ILRUN, IMPDH2, INCENP, INF2, INO80B, INPPL1, INSM1, INTS1, INTS10, INTS12, INTS13, IQGAP2, IQSEC1, IRAG2, IRF2BP1, IRF2BP2, IRF2BPL, IRF3, IRS2, ITFG2, ITGA9, ITGB4, ITPR1, ITPR3, ITPRID2, ITSN1, ITSN2, IWS1, JADE1, JADE2, JADE3, JMJD1C, JMY, JOSD1, JPH1, JPT1, JPT2, JUN, JUNB, JUP, KALRN, KANK2, KANSL1, KAT6A, KAT7, KAT8, KATNA1, KBTBD11, KCMF1, KCNF1, KCNH2, KCNK10, KCTD12, KCTD3, KDM1A, KDM2A, KDM2B, KDM3A, KDM5A, KDM5C, KHDRBS1, KHSRP, KIAA0319L, KIAA0930, KIAA1143, KIAA1217, KIAA1671, KIDINS220, KIF13A, KIF13B, KIF15, KIF18B, KIF1A, KIF1B, KIF1C, KIF21A, KIF23, KIF26B, KIF4A, KLC1, KLC2, KLC4, KLF16, KLF3, KLHDC7A, KLHL22, KMT2A, KMT2B, KMT2C, KMT2D, KMT5A, KNTC1, KPNA3, KRI1, KRT18, KRT19, KRT20, KRT7, KRT8, KSR1, KTN1, L3MBTL2, LAD1, LAMTOR1, LARP1, LARP4, LARP4B, LARP6, LARP7, LAS1L, LASP1, LAT2, LATS1, LBHD1, LCOR, LCP1, LEMD2, LEMD3, LENG1, LENG8, LEO1, LIG1, LIMA1, LIMCH1, LIMD1, LMNA, LMNB1, LMNB2, LMO7, LNPK, LNX1, LPIN1, LPIN2, LPIN3, LPP, LPXN, LRATD2, LRBA, LRCH1, LRCH3, LRCH4, LRP1, LRP4, LRRC47, LRRC8A, LRRFIP1, LRRFIP2, LRWD1, LSM11, LSM14A, LSR, LUZP1, LYN, LYSMD2, MACF1, MACROH2A1, MADD, MAF1, MAGED2, MAGI1, MAGIX, MAMLD1, MAP1A, MAP1B, MAP1S, MAP2, MAP2K2, MAP2K4, MAP2K6, MAP2K7, MAP3K1, MAP3K11, MAP3K2, MAP3K20, MAP3K21, MAP3K3, MAP3K4, MAP3K5, MAP3K7, MAP4, MAP4K4, MAP4K5, MAP7, MAP7D1, MAP7D2, MAPK1, MAPK14, MAPK1IP1L, MAPK8IP1, MAPKAP1, MAPRE1, MAPT, MARCKS, MARCKSL1, MARF1, MARK2, MARK3, MARVELD2, MAST2, MAST4, MATR3, MAVS, MB21D2, MBD1, MCF2L, MCM2, MCM3, MCM3AP, MCM6, MCMBP, MCRIP1, MCRIP2, MDC1, MDH1, MEA1, MECOM, MED1, MED12, MED13L, MED14, MED19, MED26, MED30, MED8, MEF2A, MEF2D, MEPCE, MET, METTL3, MEX3D, MFAP1, MFF, MFSD6, MGA, MIA2, MICAL1, MICAL3, MICALL1, MID1, MIDEAS, MIEF1, MIER1, MINDY1, MINK1, MIS18BP1, MISP, MKI67, MLLT6, MLPH, MMACHC, MMP24, MOB1B, MON1B, MORC2, MORC3, MOV10, MPHOSPH8, MPLKIP, MPRIP, MRE11, MRPL34, MRTFB, MSANTD4, MSH6, MST1R, MTA1, MTA2, MTA3, MTCL1, MTCL2, MTDH, MTFR1L, MTM1, MTMR12, MTMR3, MTOR, MTPN, MTSS1, MUS81, MVD, MYBBP1A, MYBL2, MYC, MYCBP2, MYEF2, MYH10, MYH14, MYH9, MYL9, MYO18A, MYO7B, MYO9B, MYT1, N4BP1, N4BP2, NAA30, NAB1, NAB2, NACA, NACC1, NADK, NAP1L1, NAP1L4, NAV2, NBEA, NBEAL2, NBN, NCAPD2, NCAPD3, NCAPG, NCAPH2, NCBP1, NCBP3, NCF2, NCK1, NCKIPSD, NCOA2, NCOA3, NCOA5, NCOA6, NCOR1, NCOR2, NDC1, NDE1, NDEL1, NDRG1, NDRG3, NECTIN1, NEDD1, NEDD4L, NEFM, NEK4, NEK7, NEK9, NELFA, NELFE, NEMF, NES, NEURL4, NF1, NFATC2IP, NFIA, NFIL3, NFKB1, NFKBIB, NFRKB, NFYA, NHERF1, NHERF2, NHS, NHSL1, NHSL3, NIBAN1, NIBAN2, NIFK, NIPBL, NKTR, NME1, NMNAT1, NMT1, NOB1, NOL4L, NOL8, NOLC1, NOP14, NOP2, NOP53, NOP56, NOP58, NOPCHAP1, NOSIP, NOVA1, NPDC1, NPM1, NR2C2, NR2F1, NR3C1, NR4A2, NRBF2, NRBP1, NRDC, NSD3, NSFL1C, NSRP1, NSUN2, NUCKS1, NUCLEOLIN, NUDC, NUFIP2, NUMA1, NUP107, NUP153, NUP155, NUP160, NUP205, NUP210, NUP214, NUP35, NUP58, NUP98, OARD1, OCIAD1, OCLN, OFD1, OGA, OGFR, OPTN, ORC6, OSBP, OSBPL10, OSBPL11, OSBPL3, OSBPL8, OSBPL9, OTUD5, OVOL2, PA2G4, PABIR1, PABIR2, PABPN1, PACS1, PACSIN3, PAFAH1B2, PAG1, PAICS, PAK1, PAK2, PAK4, PALLD, PALM2AKAP2, PALM3, PAM, PANK2, PAPOLA, PAPOLG, PARD3, PARD6A, PARG, PARN, PATJ, PATL1, PAWR, PAXX, PBRM1, PCBP1, PCBP2, PCDH1, PCF11, PCIF1, PCM1, PCMTD1, PCNP, PCNT, PCYT1A, PDAP1, PDCD4, PDCD5, PDCD6IP, PDE11A, PDE4C, PDE8A, PDHA1, PDIA6, PDLIM1, PDLIM5, PDLIM7, PDPK1, PDS5A, PDS5B, PDXDC1, PEA15, PEAK1, PEBP1, PELP1, PEX1, PEX14, PEX19, PFAS, PFKFB2, PFKFB3, PFKP, PFN1, PGAM1, PGK1, PGM1, PGM2L1, PGM3, PGM5, PGRMC1, PGRMC2, PHACTR2, PHACTR4, PHC2, PHETA1, PHF10, PHF12, PHF2, PHF20L1, PHF3, PHF6, PHF8, PHIP, PHKA1, PHKA2, PHKB, PHLDA2, PHLDB1, PHLDB2, PHRF1, PHYHIPL, PI4K2A, PI4K2B, PI4KB, PIAS1, PIEZO1, PIK3R2, PIK3R4, PIKFYVE, PIMREG, PIN1, PIP4P1, PIP4P2, PIP5K1A, PITPNM1, PITPNM2, PJA2, PKD2, PKM, PKN1, PKN2, PKP2, PKP3, PKP4, PLA2G4F, PLCB3, PLCD3, PLEC, PLEKHA5, PLEKHA6, PLEKHA7, PLEKHF2, PLEKHG3, PLEKHG5, PLPP6, PLXDC2, PML, PNISR, PNKP, PNN, PNPO, POF1B, POGZ, POLA2, POLD3, POLDIP3, POLR1F, POR, PPAN, PPFIA1, PPFIA3, PPFIBP1, PPFIBP2, PPHLN1, PPID, PPIG, PPIL4, PPIP5K1, PPIP5K2, PPL, PPP1CA, PPP1CB, PPP1CC, PPP1R10, PPP1R11, PPP1R12A, PPP1R12C, PPP1R13B, PPP1R13L, PPP1R14B, PPP1R18, PPP1R35, PPP1R3E, PPP1R7, PPP1R9A, PPP1R9B, PPP2CB, PPP2R5D, PPP4R2, PPP4R3A, PPP6R1, PPP6R3, PRAG1, PRDM2, PRKAA1, PRKAA2, PRKAB1, PRKAB2, PRKACA, PRKACB, PRKAR1A, PRKAR2A, PRKCD, PRKCH, PRKCI, PRKD1, PRKD2, PRKDC, PRKRA, PROSER2, PROX1, PRP4K, PRPF31, PRPF38A, PRPF40A, PRPF40B, PRPSAP1, PRPSAP2, PRR12, PRR36, PRRC2A, PRRC2B, PRRC2C, PRUNE2, PSD3, PSIP1, PSMA5, PSMC1, PSMD1, PSMD11, PSMD2, PSMF1, PSPC1, PTDSS1, PTDSS2, PTGES3, PTK2, PTK2B, PTMS, PTOV1, PTPDC1, PTPN1, PTPN12, PTPN14, PTPN2, PTPN21, PTPN23, PTPN3, PTPRF, PTS, PUM1, PUM2, PURA, PURB, PUS7, PWP1, PWWP2B, PXN, PYGO2, QSER1, R3HDM1, RAB11FIP1, RAB11FIP2, RAB14, RAB1B, RAB3GAP1, RAB3IP, RAB6B, RAB7A, RABEP1, RABEP2, RABL6, RACGAP1, RAD23A, RAD54L2, RAD9A, RAF1, RAI1, RAI14, RALBP1, RALGAPA1, RALGAPA2, RALGAPB, RALGPS2, RALY, RANBP1, RANBP2, RANBP3, RAP1GAP, RAP1GAP2, RAPGEF1, RAPGEF2, RAPGEF6, RASA3, RASSF6, RAVER1, RB1, RB1CC1, RBBP6, RBBP7, RBBP8, RBBP8NL, RBCK1, RBL1, RBL2, RBM10, RBM12, RBM12B, RBM14, RBM15, RBM15B, RBM17, RBM23, RBM25, RBM33, RBM34, RBM39, RBM4B, RBM5, RBM6, RBM7, RBM8A, RBMX, RBMXL1, RC3H1, RCC1, RCOR2, RCOR3, RECQL5, REEP1, REEP3, REEP4, RELCH, REM2, REPS1, REPS2, RERE, RESF1, RET, RETREG2, RETREG3, REXO1, RFFL, RFX1, RGL2, RGL3, RGS12, RGS14, RGS7, RHBDF1, RHBDF2, RIC8A, RICTOR, RIF1, RIMBP2, RIMKLA, RIMS2, RIN1, RIN2, RING1, RIOK2, RIOX2, RIPK3, RLF, RLIM, RMDN3, RNASEH1, RNASEH2C, RNF11, RNF113A, RNF138, RNF169, RNF2, RNF20, RNF214, RNF25, RNF8, RNFT2, RNPEP, ROBO1, ROCK1, RPGR, RPL17, RPL19, RPL21, RPL23A, RPL24, RPL34, RPLP2, RPP25, RPP30, RPRD1A, RPRD1B, RPRD2, RPS10, RPS17, RPS27, RPS3, RPS4X, RPS6KA1, RPS6KA3, RPS6KA4, RPS6KC1, RPS8, RPTOR, RPUSD1, RPUSD2, RRAS2, RRBP1, RREB1, RRM2, RRP1B, RRP8, RSF1, RSL1D1, RSRC2, RTKN, RTN4, RUNDC3A, RUNX1, RUSC2, RYBP, S100A9, SACK1G, SACK1H, SAFB, SAFB2, SAMD1, SAMD4B, SAMHD1, SAP130, SARNP, SART1, SASH1, SATB2, SBF1, SBK3, SBNO1, SCAF1, SCAF11, SCAMP1, SCAMP2, SCAMP3, SCAP, SCD, SCEL, SCFD1, SCG2, SCG3, SCRIB, SCRN2, SCYL2, SDAD1, SDE2, SEC16A, SEC22B, SEC23IP, SEC24B, SEC24D, SEC31A, SEC61B, SEC62, SEMA4B, SEMA4C, SENP3, SENP6, SENP7, SEPTIN10, SEPTIN2, SEPTIN7, SEPTIN8, SEPTIN9, SERBP1, SERINC3, SET, SETD1A, SETD1B, SETD2, SETD5, SETDB1, SF1, SF3A1, SF3B1, SF3B2, SF3B3, SFPQ, SFSWAP, SGIP1, SGO1, SGPP1, SGTA, SH2B3, SH2D3A, SH2D4A, SH3BP1, SH3BP4, SH3BP5L, SH3D19, SH3GL1, SH3KBP1, SH3PXD2A, SH3PXD2B, SHANK2, SHARPIN, SHB, SHROOM1, SHROOM3, SHTN1, SIK2, SIK3, SIN3A, SIPA1L3, SIRT1, SIRT2, SIRT6, SKA2, SKA3, SKIC2, SKP2, SLAIN2, SLBP, SLC12A2, SLC12A7, SLC16A1, SLC1A4, SLC1A5, SLC20A1, SLC20A2, SLC25A46, SLC2A6, SLC33A1, SLC35B2, SLC35C1, SLC38A1, SLC4A1AP, SLC4A2, SLC4A7, SLC60A2, SLC7A11, SLC9A1, SLCO2B1, SLCO4A1, SLFN13, SLITRK6, SLK, SLTM, SLU7, SLX4, SLX9, SMARCA2, SMARCA4, SMARCA5, SMARCAD1, SMARCAL1, SMARCC1, SMARCC2, SMC3, SMC4, SMC5, SMG7, SMG9, SMN1, SMPD3, SMPD4, SMTN, SNCAIP, SND1, SNIP1, SNRK, SNRNP200, SNRNP70, SNRPD2, SNTB1, SNTB2, SNW1, SNX1, SNX12, SNX15, SNX19, SNX3, SNX5, SOBP, SON, SORBS1, SORBS2, SOS1, SOWAHB, SOWAHC, SOX13, SOX2, SOX6, SP100, SP110, SPAG1, SPAG9, SPAST, SPATA13, SPATS2L, SPECC1, SPECC1L, SPEN, SPHK2, SPICE1, SPIN1, SPINDOC, SPIRE1, SPRY1, SPRY4, SPTAN1, SPTB, SPTBN1, SQSTM1, SRCAP, SRCIN1, SRF, SRFBP1, SRGAP1, SRGAP2, SRPK1, SRPK2, SRRM1, SRRM2, SRRT, SRSF1, SRSF10, SRSF11, SRSF3, SRSF7, SRSF9, SRXN1, SSB, SSH1, SSH3, SSRP1, ST18, STAG2, STAMBPL1, STARD10, STARD13, STARD3NL, STAT1, STAU1, STAU2, STBD1, STIM1, STIM2, STIP1, STK10, STK11IP, STK25, STK26, STK3, STK39, STMN1, STOML2, STRIP1, STRIP2, STRN, STRN3, STUB1, STX1A, STX7, STXBP5, SUB1, SUCO, SUDS3, SUFU, SUGP1, SUGP2, SUMO1, SUPT20H, SUPT5H, SUPT6H, SUPT7L, SURF6, SUV39H2, SUZ12, SVIL, SYAP1, SYK, SYN1, SYNE1, SYNJ2, SYNRG, SYT7, SYTL1, SYTL2, SYTL4, SZRD1, TAB3, TACC1, TACC2, TACC3, TAF10, TAF12, TAF2, TAF3, TAF6L, TAF7, TAGLN2, TALDO1, TANC2, TANK, TAOK1, TAOK3, TARS3, TASOR, TASOR2, TBC1D1, TBC1D10A, TBC1D10B, TBC1D14, TBC1D15, TBC1D22A, TBC1D24, TBC1D2B, TBC1D30, TBC1D4, TBC1D5, TBC1D9B, TBCEL, TBX3, TCEA1, TCEA3, TCEAL1, TCEAL3, TCEAL4, TCF20, TCF3, TCIM, TCOF1, TCP1, TCP11L2, TDP1, TDRD7, TERF2IP, TFG, TFIP11, TGFB1I1, THOC2, THOC5, THRAP3, TICRR, TIMELESS, TJP1, TJP2, TJP3, TLE3, TLE4, TLK1, TLN1, TLN2, TMCC1, TMCC2, TMEM123, TMEM131, TMEM163, TMEM185A, TMEM201, TMEM230, TMEM233, TMEM245, TMEM51, TMEM67, TMF1, TMPO, TMSB4X, TMX1, TMX2, TNFAIP2, TNIK, TNIP1, TNRC6C, TNS1, TNS3, TOE1, TOM1, TOM1L1, TOMM22, TOMM34, TOMM70, TOP1, TOP2A, TOP2B, TOR1AIP1, TOX, TOX4, TP53, TP53BP1, TP53I11, TP53TG5, TPD52, TPI1, TPR, TPRN, TRA2A, TRA2B, TRAF2, TRAM1, TRAPPC12, TRERF1, TREX1, TRIM11, TRIM28, TRIM3, TRIM56, TRIOBP, TRIP10, TRIP12, TRIT1, TRMT1, TRMT10A, TRMT44, TRMT61A, TRPC6, TRPT1, TRRAP, TSC2, TSC22D4, TSLIG2, TSNAX, TSSC4, TTC33, TTC7A, TTC7B, TTC9, TTLL12, TTN, TUBA1A, TUSC2, TUT4, TUT7, TXLNA, U2AF2, U2SURP, UBA1, UBA52, UBA6, UBAP2L, UBASH3B, UBE2E3, UBE2J1, UBE2K, UBE2O, UBE3B, UBE4B, UBL7, UBN1, UBN2, UBR4, UBR5, UBR7, UBXN4, UBXN7, UCK1, UFD1, UGDH, UHRF1, UIMC1, ULK1, ULK3, UNC13B, UNG, UPF2, URI1, USO1, USP10, USP11, USP14, USP15, USP20, USP24, USP34, USP36, USP39, USP4, USP42, USP47, USP54, USP6NL, USP7, USP8, UTP14A, UTP18, UTP20, UTRN, VAMP4, VAMP8, VAPB, VASP, VAV2, VCL, VCP, VCPIP1, VDAC1, VGF, VIPAS39, VIRMA, VPS13D, VPS26B, VPS4B, VPS50, VPS51, VPS54, WAC, WAPL, WASHC2A, WASHC2C, WASL, WBP11, WBP1L, WDCP, WDFY3, WDHD1, WDR11, WDR13, WDR20, WDR26, WDR3, WDR33, WDR44, WDR55, WDR59, WDR62, WDR7, WDR74, WDR75, WDR77, WDTC1, WEE1, WIPI2, WIZ, WNK1, WRAP53, WRNIP1, WWC1, WWC2, WWP2, WWTR1, XIRP1, XIRP2, XKR7, XPC, XPO5, XRCC1, XRCC2, XRCC6, XRN2, YAP1, YBX1, YES1, YIF1A, YJU2B, YLPM1, YRDC, YTHDC1, YTHDC2, YWHAE, YWHAZ, YY1, ZBTB21, ZBTB3, ZBTB38, ZBTB40, ZBTB48, ZBTB7A, ZC3H11A, ZC3H13, ZC3H14, ZC3H15, ZC3H18, ZC3H4, ZC3H7A, ZC3H8, ZC3HAV1, ZC3HAV1L, ZC3HC1, ZCCHC17, ZCCHC8, ZDHHC5, ZFAND5, ZFC3H1, ZFHX3, ZFP36, ZFP36L2, ZFP91, ZFR, ZFYVE19, ZHX1, ZKSCAN1, ZKSCAN8, ZMYM3, ZMYM4, ZMYND8, ZNF106, ZNF148, ZNF219, ZNF316, ZNF318, ZNF326, ZNF362, ZNF444, ZNF446, ZNF462, ZNF512B, ZNF579, ZNF592, ZNF608, ZNF609, ZNF618, ZNF629, ZNF638, ZNF652, ZNF687, ZNF740, ZNF764, ZNF768, ZNF800, ZNF852, ZNHIT6, ZNRF2, ZRANB2, ZRSR2, ZSCAN2, ZSCAN29, ZSWIM8, ZYX, ZZEF1, ZZZ3

Column: 41467_2025_67109_MOESM6_ESM.xlsx-Figure_5A-Unnamed_0
Genes (5): ARAF, BRAF, RAF1, SLC3A2, SLC7A5

Column: 41467_2025_67109_MOESM6_ESM.xlsx-Figure_S1F-Unnamed_0
Genes (5): HRAS, KRAS, MRAS, NRAS, RIT1
